Paper: PMC12036056
Gene lists read by software from the paper's tables and supplementary files (Rummagene). Names were converted to human gene symbols, whatever the organism studied; row order is not kept.

Column: mmc3.docx-5-Symbol
Genes (31): ACTN4, ARID2, ASB12, ATG7, CDK12, CYP3A4, DBNDD2, DPF2, ENTPD7, FCAMR, GAPDH, GPN1, GRID2, KPNA3, LAMC2, LY6G5B, MDGA2, PAQR3, PGR, RHOBTB1, RTN4IP1, STAG2, SYT9, TAF12, TPBG, TUBB3, UVRAG, VAMP2, VCPKMT, ZMIZ1, ZNF81
